Paper: PMC8421059
Gene lists read by software from the paper's tables and supplementary files (Rummagene). Names were converted to human gene symbols, whatever the organism studied; row order is not kept.

Column: mv-v27-575.nxml--Gene_symbol
Caption: City, CA was used. The specific primers used in this study are listed in **Table 1**  The primers used for the real-time quantitative polymerase chain reactionActinChemerinChemR23TNFRIL-6RPEDFVEGFICAM-1
Genes (5): SERPINF1, VEGFA, CMKLR1, IL6R, ICAM1
